Paper: PMC10797736
Gene lists read by software from the paper's tables and supplementary files (Rummagene). Names were converted to human gene symbols, whatever the organism studied; row order is not kept.

Column: 12964_2024_1479_MOESM2_ESM.docx-2-Antibodies
Genes (8): CYBB, GAPDH, GPX4, KEAP1, MFN1, NOX4, PCNA, SLC7A11

Column: 12964_2024_1479_MOESM2_ESM.docx-3-Gene
Genes (17): ACSL1, ACSL4, BAK1, BAX, BID, FIS1, GSDMD, IL33, LPCAT3, MCL1, MFF, MFN1, MFN2, NCOA4, OPA1, PTGS2, RIPK1
